Paper: PMC9571470
Source: Rummagene, which extracts columns of genes from supplementary tables. Genes are given as human symbols even where the study used another organism, and not in the table's order.

Column: 12885_2022_10155_MOESM1_ESM.xlsx-Table_S5-The_overlapping_genes_between_significantly_co-expressed_genes_and_significantly_differentially_expressed_genes_of_TNFAIP2_in_AML
Caption: the lowest expression in FAB-M3 and highest in FAB-M4/M5 patients (Fig. 5a, Supplementary Table S**1**)  Additional file 1: Supplementary Table S1. Statistical results of Student’s T-test for TNFAIP2 expression level among different subtypes of AML patients from TCGA cohort in the distribution of FAB classifications. The results were analyzed by UALCAN. Supplementary Table S2. Statistical results of Student’s T-test for TNFAIP2 expression level among different subtypes of AML patients in the microarray data of GSE14468 from the GEO database in the distribution of FAB classifications. Supplementary Table S3. The co-expressed genes associated with TNFAIP2 expression in AML. Supplementary Table S4. The differentially expressed genes between the TNFAIP2high and TNFAIP2low group of AML patients. Supplementary Table S5. The overlapping genes between significantly co-expressed genes and significantly differentially expressed genes of TNFAIP2 in AML
Genes (677): AANAT, ABCC3, ABCC8, ABI3, ACOX2, ACSL1, ACSM1, ACSM3, ACTL8, ACVRL1, ADAM22, ADAM8, ADAMDEC1, ADAMTS15, ADAMTS3, ADAP1, ADAP2, ADCY4, ADH1A, ADM, ADRA2C, AFF2, AHNAK, AIFM3, AIM2, ALOX5AP, AMIGO1, ANG, ANKRD34B, ANXA2, ANXA5, AOAH, AP1S2, APOA2, APOBEC3A, AQP9, ARAP1, ARAP3, ARHGAP24, ARHGAP26, ARHGEF10L, ARHGEF11, ARPP21, ASB2, ASGR1, ASGR2, ASPG, ASS1, ATP12A, ATP7B, ATP9A, AZGP1, BAG3, BATF2, BATF3, BCL2A1, BCL6, BEST1, BMP4, BST1, C10orf105, C19orf38, C1QA, C1orf162, C2, C3, C3orf70, C5AR1, C9orf43, C9orf72, CACNA1C, CACNA2D3, CACNB1, CAMK1, CAPN2, CARD14, CARD16, CARNS1, CASP1, CASP5, CATSPER1, CCDC88B, CCIN, CCL22, CCL23, CCR1, CCR2, CCR5, CD101, CD14, CD163, CD163L1, CD1A, CD1D, CD209, CD300A, CD300C, CD300E, CD300LB, CD300LD, CD300LF, CD4, CD68, CD86, CD93, CD96, CDA, CDC42EP1, CDH23, CDH26, CDH4, CDKN2B, CDON, CEACAM3, CEBPB, CERCAM, CES1, CFP, CHAT, CHST15, CIMAP1B, CIROZ, CLEC10A, CLEC1A, CLEC4A, CLEC4F, CLEC6A, CLEC7A, COL14A1, COL27A1, COL2A1, COL9A2, COTL1, CPA3, CPAMD8, CPM, CPPED1, CPVL, CR1, CREB5, CRIP1, CRIP3, CRISPLD2, CRMP1, CRYBG3, CSF1R, CSF2RA, CST3, CTSB, CTSD, CTSS, CTSZ, CUEDC1, CX3CR1, CXCL10, CXCL16, CYBB, CYP1B1, CYP27A1, CYP2E1, CYP4F11, CYTH4, CYTIP, CYTL1, DGAT2, DHRS9, DLL3, DOC2B, DOK2, DPY19L2, DPYD, DTNA, DTX4, DUSP1, DUSP6, EDN3, EFNB3, EFR3B, EGR2, EHD4, ENHO, EPB41L3, EPCAM, EPHB2, EPHB3, EXT1, F12, F5, FAM20C, FBLN1, FBP1, FCAR, FCER1G, FCER2, FCGR2A, FCGR2B, FCGR2C, FCGR3A, FCGRT, FCN1, FEZ1, FFAR2, FGD2, FGD4, FGF13, FGFR1, FGL2, FGR, FLVCR2, FOLR2, FOLR3, FPR1, FPR2, FRMD6, FST, FTCD, FTH1, FUT1, FXYD6, G0S2, GAA, GABBR1, GABRD, GATM, GFRA2, GFRA3, GIMAP1, GIMAP4, GIMAP8, GLIPR2, GLIS3, GLT1D1, GNGT2, GPBAR1, GPR132, GPR20, GPR35, GPR65, GPRIN3, GPT2, GRID1, GRIK3, GRM7, GRN, GRPR, GSG1L, GUCY2C, GXYLT2, HAPLN4, HCK, HFE, HGF, HHIP, HK3, HLA-DMB, HLA-DRA, HLX, HMOX1, HNMT, HORMAD1, HORMAD2, HOXA4, HOXB5, HOXB6, HOXB7, HPSE, HRH4, HSPA4L, HSPA6, HTR7, HVCN1, IER3, IER5L, IFI30, IFNGR1, IFNGR2, IFNK, IGDCC4, IGF2R, IGSF6, IL10, IL10RA, IL13RA1, IL15, IL17RE, IL1R2, IL1RN, IL31RA, IL4I1, INA, INSC, IQSEC1, IQSEC2, IRX1, IRX6, ISL2, ITGA7, ITGAL, ITGAM, ITGAX, ITGB2, ITGB4, ITGB6, ITGB7, ITM2A, ITPKA, JPH4, JUNB, KCNC3, KCNE1, KCNH3, KCNJ11, KCNJ2, KCNK13, KCNMB1, KCNQ1, KCTD12, KIAA0513, KIF26A, KLF4, KLK1, KRT23, KRT7, KRT80, LAMB4, LAMC3, LDLRAD3, LEP, LFNG, LGALS1, LGALS2, LGALS3, LILRA1, LILRA2, LILRA5, LILRA6, LILRB1, LILRB2, LILRB3, LILRB4, LILRB5, LIPN, LMNA, LMTK1, LOXL4, LPAR1, LPO, LRP1, LRRC25, LRRK2, LSP1, LST1, LTK, LY86, LY96, LYNX1, LYZ, MAFB, MANSC1, MAP1A, MARCO, MEFV, MEGF9, METRNL, MEX3A, MFSD2A, MLNR, MMEL1, MMP17, MNDA, MPEG1, MPZL2, MRC2, MS4A14, MS4A4A, MS4A6A, MS4A7, MSR1, MTMR11, MVP, MYBPC1, MYBPH, MYBPHL, MYO18B, MYO1F, MYO7A, MYOF, NACC2, NADK, NAGA, NAIP, NAMPT, NANOS1, NCF1, NCF2, NDFIP2, NECAB2, NFAM1, NFKB2, NHS, NHSL2, NINJ1, NKAIN1, NKD1, NKX3-2, NLGN1, NLRC4, NLRP1, NLRP12, NLRP3, NNMT, NOD2, NOXA1, NPL, NR4A1, NR5A1, NRCAM, NRGN, NRXN3, NTNG2, NTRK3, NUAK2, OAS1, OASL, OGDHL, OLR1, OPLAH, OR10H1, OR52K1, OR52K2, OSBPL11, OXGR1, P2RX7, P2RY13, P2RY6, PADI2, PADI4, PCBP3, PDE4A, PDK4, PDPN, PDZD7, PECAM1, PELI1, PFKFB4, PGA3, PGPEP1L, PI4K2A, PID1, PILRA, PKIB, PLBD1, PLCH1, PLD2, PLD3, PLEC, PLEKHN1, PLXNB1, PLXNB2, PNCK, PNPLA1, POU2F2, POU4F1, PPARGC1A, PPFIA4, PPFIBP2, PPM1H, PPM1M, PRKAG3, PRKCD, PRLR, PRR15, PRRT4, PSAP, PTAFR, PTGFR, PTPRG, PTPRJ, PTPRO, PURG, QPCT, RAB17, RAB31, RAB6B, RAPH1, RARG, RASGRP4, RASL12, RASSF4, RBM47, RBP7, RCN3, RELL2, RELT, RGS2, RGS9BP, RHBDF2, RHBDL3, RIN1, RIN2, RLN3, RNASE6, RNF112, ROBO1, ROBO2, RPGRIP1, RPH3A, RRAS, RTN1, RUFY4, RUNX1T1, RXRA, S100A10, S100A12, S100A4, S100A6, S100A8, S100A9, S1PR3, SALL3, SAMD11, SAMD4A, SAMHD1, SAT1, SBK2, SCPEP1, SCUBE1, SECTM1, SEL1L2, SELE, SERINC2, SERPINA1, SERPINB2, SERPINE2, SFRP1, SGK1, SGMS2, SGSH, SH3BP2, SH3TC1, SHISA4, SIGLEC1, SIGLEC10, SIGLEC11, SIGLEC14, SIGLEC16, SIGLEC7, SIGLEC8, SIGLEC9, SIRPA, SIRPB1, SIRPD, SIX3, SLC11A1, SLC14A1, SLC15A3, SLC16A2, SLC16A3, SLC16A6, SLC22A1, SLC24A4, SLC26A11, SLC26A9, SLC2A6, SLC2A9, SLC37A2, SLC38A3, SLC43A2, SLC46A2, SLC6A12, SLC7A7, SLC8A1, SLC9A9, SMPDL3A, SMYD1, SNX10, SORBS3, SORT1, SPATA9, SPMAP2, SPOCK1, SRC, SRGAP1, SSTR2, ST14, STS, STX11, SULF2, SULT1C2, SVOPL, SYT17, TBC1D2, TBC1D8, TBC1D9, TCIRG1, TCN2, TFEB, TGFBI, THBS1, THSD7A, TICAM2, TKTL2, TLR1, TLR4, TLR5, TLR6, TLR7, TLR8, TMCC3, TMEFF1, TMEM132A, TMEM150B, TMEM170B, TMEM176A, TMEM176B, TMEM38A, TMPRSS13, TMT1B, TNFRSF11B, TNFRSF1B, TNFRSF8, TNFSF10, TNFSF12, TNFSF12-TNFSF13, TNFSF13, TNFSF15, TNFSF9, TNNI3, TNS3, TPPP3, TREM1, TRH, TRIB1, TRIM7, TRNP1, TRPM6, TRPV4, TUBA4A, TWIST1, TXNDC2, TYMP, TYROBP, UBXN11, UGT3A1, UGT3A2, UNC119, UNC5A, UNC93B1, UNCX, UPB1, UPK3A, UPP1, UROC1, VCAN, VDR, VENTX, VIPR1, VNN1, VNN2, VSIG2, VSIG4, WFDC1, WIPF3, WNT5B, XKR7, ZBED2, ZBTB7B, ZFP36, ZFP36L1, ZMYND15, ZNF107, ZNF366, ZNF385A, ZNF467, ZNF488, ZNF703, ZSCAN23
